Source: Rummagene, which extracts columns of genes from supplementary tables. Genes are given as human symbols even where the study used another organism, and not in the table's order.

Genes (6): C3, C6, C4A, C7, C5, C2
Column: sj-pdf-2-gsj-10.1177_21925682261509536.pdf-0-Vertebral

Paper: PMC13773868
